Paper: PMC11672692
Gene lists read by software from the paper's tables and supplementary files (Rummagene). Names were converted to human gene symbols, whatever the organism studied; row order is not kept.

Column: animals-14-03560.nxml-Table_4-Gene_Name
Genes (28): ADAM9, ADAMTS9, ADORA1, ASIC1, ATXN7L2, CA14, CHGA, CNKSR3, DGKD, HES1, HOXD4, KLF6, KLHL21, MAFF, MAGIX, MAOB, NET1, NEU3, NR4A3, PDK4, PDZD9, PNCK, PPP1R3B, PTGS2, SLCO1A2, SYT12, TRIM55, ZNF503
